Paper: PMC3933419
Gene lists read by software from the paper's tables and supplementary files (Rummagene). Names were converted to human gene symbols, whatever the organism studied; row order is not kept.

Column: pone.0089176.s001.doc-0-KINASE
Caption: a published general synthesis protocol [33] by reacting tetrabromophthalic anhydride with suitable aminosubstituted hetarenes (**File S1**)  Table S1, Selectivity profiles of TBID on a 125 kinase panel. These are expressed in % activity of the enzyme. Figure S1, Synthesis of 4,5,6,7-tetrabromo-2-(1H-imidazol-2-yl)isoindoline-1,3-diones. Reagents and conditions: (i) acetic acid, reflux, 1–3 h, 11–64%. For synthesis of 5a, instead of a free heterocyclic base the 2-aminoimidazolium sulfate was used in the presence of DBU.(DOC)  Click here for additional data file
Genes (83): EIF2AK3 IRAK1 STK26 TTBK1 PHKA2 IRAK4 STK33 NEK6 MKNK2 STK11 SRPK1 RPS6KA3 TSSK1B HIPK1 MARK3 CHEK2 HIPK2 TTK SYK BRSK2 RPS6KA5 DYRK1A JAK2 HIPK3 MAPK9 MARK1 MAPKAPK3 MAPK8 RIPK2 PAK5 PIM1 OSR1 MAP3K1 MAP2K6 TESK1 PAK6 MAPK10 MKNK1 CLK2 TEK MAP3K5 PLK1 INSR MAP3K11 CSK BTK PTK6 MAPK1 RPS6KA1 CAMK1 TLK1 RPS6KB1 DYRK3 MAP3K9 YES1 STK3 SGK1 DYRK2 PKD1 PIM3 TBK1 INSRR MARK4 PIM2 GCK DAPK1 PAK4 PAK2 MARK2 MAPK15 ZAP70 MAPKAPK5 MELK CHEK1 MINK1 NUAK1 MAP2K1 BRSK1 MAP2K2 ERBB4 PKN2 PDK1 MAPK3
